Paper: PMC8342909
Gene lists read by software from the paper's tables and supplementary files (Rummagene). Names were converted to human gene symbols, whatever the organism studied; row order is not kept.

Column: mmc6.docx-0-Gene_short_name
Caption: Supplementary data 6
Genes (40): ACTC1, AHSP, ALAS2, ANPEP, BGN, CCNA1, CCNB1, CCNB2, CCND1, CDK1, CDK2, CKM, CLU, COL1A1, COL3A1, CSRP3, CST3, DCN, FBLN1, HBA1, HBA2, HBB, HBE1, HBG1, HBG2, HBM, HBZ, ID1, MEF2C, MEF2D, MYF5, MYH2, MYH3, MYOG, NCAM1, PDGFRA, TNNC1, TNNT1, TNNT2, TPM1
